Source: Rummagene, which extracts columns of genes from supplementary tables. Genes are given as human symbols even where the study used another organism, and not in the table's order.

Genes (10): ABCG2 DLK1 GPC3 IGF2 NF1 OSBP2 RPL32 SELENOF SLC38A4 ZAR1
Column: 12860_2016_113_MOESM1_ESM.docx-0-Gene_Symbol_alias

Genes (6): ABCG2 GPC3 NF1 OSBP2 RPL32 SLC38A4
Column: 12860_2016_Article_113.nxml--IGF2_in_association_with
Caption: (denoted i) and/or also highly expressed in fetal liver cells (denoted e): SLC38A4 (i,e), DLK**1**  Detected gene associations upon preliminary screening on liver cellsDistant signals(DLK1-MEG3)aNF1OSBP2OSBPL1ABCG2SLC38A4aZAC1aRPL32GPC3

Paper: PMC5045652
